Paper: PMC8477535 (part 16 of 25)
Gene lists read by software from the paper's tables and supplementary files (Rummagene). Names were converted to human gene symbols, whatever the organism studied; row order is not kept.

Column: 12943_2021_1419_MOESM8_ESM.xlsx-C7_TC5-Unnamed_0; 12943_2021_1419_MOESM8_ESM.xlsx-C7_TC5-Gene
Caption: DEGs to be present in monoclonal γδ T cell clusters (Fig. 5 F, Table S6-S**7**)  Additional file 8: Table S7
Genes (554): ABCE1, ACAA2, ACADVL, ACOT13, ACOT7, ACTR3B, ADA, ADAM15, ADD3, ADPGK, ADRM1, ADTRP, AKAP9, ALOX5AP, ANAPC11, ANKRD35, ANP32B, ANTKMT, AP1S1, AP2A1, APOBEC3C, APPL1, AREG, ARF5, ARHGAP15, ARHGAP9, ARID5B, ARL2, ARL2BP, ARPC1B, ARPC5L, ATAD3A, ATP1A1, ATP1B3, ATP5F1B, ATP5F1D, ATP5MC1, ATP5MF, ATP5PB, ATP6V0C, ATP6V0E2, ATP6V1F, BANF1, BAX, BAZ1B, BCAP31, BID, BIRC3, BSG, BST2, BUB3, BUD23, BUD31, BZW2, C12orf75, C1QBP, C1orf162, CACYBP, CALM1, CALR, CALU, CAPG, CBX3, CCDC85B, CCL5, CCND3, CCR6, CCT2, CCT3, CCT5, CCT6A, CCT8, CD247, CD28, CD320, CD47, CD5, CD52, CD63, CD69, CD70, CD74, CD82, CD9, CDIP1, CDK4, CDKN1A, CDKN3, CENPU, CGAS, CIAO1, CISD2, CISD3, CITED2, CKS1B, CLIC1, CLTA, CLU, CMSS1, COMTD1, COPS3, COPS6, CORO1B, COX16, COX5A, CREM, CSRNP1, CST7, CSTB, CTHRC1, CTSC, CTSH, CTSL, CTSW, CUL1, CXCR4, CYC1, CYCS, CYP51A1, CYRIB, DAD1, DBN1, DDX39A, DEK, DENND2D, DHFR, DKC1, DLD, DNAJC2, DNMT1, DPM2, DRAP1, DTD1, DTYMK, DUSP2, DUT, DYNC2I1, DYNC2I2, EBP, EEF2, EFHD2, EHD4, EI24, EIF2S2, EIF4A3, EIF4G2, EIF4H, EIF5A, EMD, ENO1, EPRS1, EPS8L2, ERAL1, ERH, ESYT2, ETFB, ETHE1, EVI2B, FAM50B, FBXW9, FEN1, FIS1, FKBP11, FLT3LG, FNTA, FOS, FPGS, FUS, FUT7, FYB1, FYN, GADD45GIP1, GEM, GLUL, GNB2, GPI, GPR183, GPX4, GRB2, GTF2I, GTF3A, GUK1, GUSB, GYG1, GZMA, GZMB, GZMH, GZMK, GZMM, HEXB, HMGA1, HMGN1, HMGN3, HNRNPAB, HNRNPC, HNRNPH3, HSD3B7, HSP90AA1, HSP90B1, HSPA5, HSPD1, HSPE1, ICAM3, ID2, IDH2, IFI27, IFI27L2, IFITM1, IFITM2, IFRD2, IKZF3, IL26, IL32, IL7R, ILKAP, IMP4, IMPDH2, ING1, IQGAP1, ISG20, ISOC2, ITGAD, ITK, ITM2A, ITM2B, ITM2C, JTB, JUNB, KDSR, KIR3DL2, KLF6, KLRC1, KPNB1, KRT1, KRT81, KRT86, LAGE3, LAMTOR4, LAT, LAT2, LGALS1, LIMD2, LIME1, LITAF, LMNA, LMO4, LOXL1, LRRFIP1, LSM2, LSM3, LSM4, LSM7, LTB, LTBP1, LYAR, MACROH2A1, MAD2L2, MAEA, MANF, MAP1LC3B, MATK, MBP, MCM3, MCM5, MCM7, MCRIP2, MCUB, MCUR1, MDH2, ME2, METTL26, MICOS10, MICU2, MIEN1, MLEC, MOSPD3, MPG, MPRIP, MPST, MRPL16, MRPL20, MRPL3, MRPL37, MRPL41, MRPL54, MRPS15, MRPS23, MRPS26, MRPS33, MRPS34, MRPS6, MSC, MT1F, MT2A, MTCH2, MTDH, MTPN, MYC, MYDGF, MYL6, MZB1, MZT2A, MZT2B, NAA10, NAA20, NAA38, NAAA, NABP2, NASP, NBAS, NBEAL1, NCBP2AS2, NCOR1, NDFIP1, NDFIP2, NDUFA5, NDUFAF4, NDUFB2, NDUFS6, NELFCD, NICOL1, NINJ1, NKG7, NME1, NOL7, NOP56, NPM1, NPM3, NR4A1, NR4A2, NSMCE1, NSUN2, NT5C, NUCB2, NUCLEOLIN, OAZ1, ORAI2, PA2G4, PAG1, PAICS, PAK2, PAXX, PCBD1, PCNA, PDCD5, PDE4D, PDIA3, PDIA6, PDK3, PFDN2, PFN1, PGLS, PHB1, PHLDA2, PITHD1, PKM, PKP3, PLEKHJ1, PNRC1, POLD2, POLDIP2, POLE4, POLR1H, POLR2H, POMP, POMZP3, POP7, PPA1, PPFIBP1, PPM1G, PPM1K, PPP1R2, PPP2R2B, PRDX3, PRDX4, PRELID1, PRF1, PRPF19, PSIP1, PSMA3, PSMA6, PSMA7, PSMB2, PSMB3, PSMB8, PSMC2, PSMD3, PSME2, PTP4A1, PTPN7, PYCARD, RAB27B, RAB5IF, RABAC1, RAC2, RAN, RANBP1, RASSF1, RASSF5, RBCK1, RBM17, RBPJ, RER1, RFC2, RGS16, RHEB, RHOC, RNASEH2B, RNF10, RNF126, RNF213, RNPEP, RNPS1, RORA, RPN2, RRP1B, RRP7A, RWDD4, S100A6, SAMD3, SAMSN1, SASH3, SBDS, SDCBP, SDF2L1, SEC13, SEM1, SERBP1, SERF2, SERP1, SERPINB9, SET, SF3A2, SFN, SHMT2, SIGLEC7, SIGMAR1, SIVA1, SLA, SLAMF1, SLC20A1, SLC25A39, SLC27A2, SLC2A3, SLC43A3, SLCO4A1, SLIRP, SLX9, SMARCA4, SMARCB1, SMKR1, SMS, SMYD2, SNF8, SNRNP25, SNRPA, SNRPA1, SNRPB, SNRPC, SNRPD1, SNRPD3, SNRPE, SNRPG, SNX10, SNX3, SPNS1, SRGN, SRP68, SRP9, SRRM2, SRRT, SRSF7, SSBP1, SSRP1, STAP1, STARD3NL, STAT1, STMN1, STOML2, STRN4, STX10, SURF4, SYNE2, SYNGR2, SYPL1, TAGLN2, TALDO1, TCF7, TCN1, TCP1, TESC, TGIF1, THEM4, THOP1, TIMCC, TIMM13, TIMM8B, TKT, TMCO1, TMEM109, TMEM147, TMEM160, TMEM273, TMEM91, TMIGD2, TMSB10, TMSB4X, TMUB1, TNFAIP3, TOR2A, TPI1, TPM4, TPT1, TRAP1, TRAPPC5, TRAT1, TRIM22, TRIP6, TSC22D4, TSEN54, TUBA1A, TUBA1B, TUBA1C, TUBB, TUFM, TUSC2, TXN, TYMS, TYROBP, UBE2D1, UBE2F, UBE2I, UBE2J1, UCK2, UFD1, UHRF1, UQCRFS1, UQCRH, UROS, USP14, USP20, UTP11, VAPA, VDAC1, VIM, VPS26A, YBX1, YWHAE, YWHAQ, ZDHHC24, ZFAND5, ZFP36, ZNF331, ZYX

Column: 12943_2021_1419_MOESM8_ESM.xlsx-C8_KC1-Unnamed_0; 12943_2021_1419_MOESM8_ESM.xlsx-C8_KC1-Gene
Caption: DEGs to be present in monoclonal γδ T cell clusters (Fig. 5 F, Table S6-S**7**)  Additional file 8: Table S7
Genes (194): ACTB, ACTG1, ADAM15, AGPAT2, ALDOA, ANP32B, ANXA11, AREG, ARF5, ATF3, ATP1B3, ATP5MC1, B2M, BTG1, BTG3, C1QBP, CALM1, CALML3, CALR, CCDC85B, CCT8, CD47, CD55, CD63, CD74, CDK4, CFL1, CKB, COMTD1, COX5A, CRIP1, CRYAB, CST3, CXCL14, CYC1, DBNDD2, DDIT4, DEK, DNAJB1, DUSP1, DUSP2, DUT, EEF1B2, EI24, EIF4A3, EIF5A, EMD, ENO1, EPSTI1, ERRFI1, FAAP20, FABP5, FBL, FOS, FOSL1, FTH1, GADD45GIP1, GAPDH, GATA3, GRB2, GSTP1, GUK1, GZMA, GZMK, H2AZ1, HBEGF, HINT1, HLA-A, HLA-B, HLA-C, HLA-E, HMGA1, HMGN1, HNRNPAB, HSPA1A, IFI27, IFI44L, IFI6, IFIT1, IFIT3, IFITM1, IFITM3, IGFBP3, IMPDH2, ISG15, ITM2B, JUN, KCTD1, KLK5, KRT1, KRT14, KRT15, KRT17, KRT2, KRT6A, LAGE3, LAMTOR4, LMNA, LSM4, MACROH2A1, MAD2L1, MAP1LC3B, MCM3, MICU2, MIF, MRPL11, MRPL41, MRPS34, MT1E, MT1X, MT2A, MX1, MYL6, MZT2A, MZT2B, NAXE, NDUFS8, NFKBIZ, NHP2, NKG7, NME1, NME2, NR4A1, NUPR1, PARP9, PDIA3, PDIA6, PDLIM1, PDLIM4, PFN1, PGAM1, PGK1, PGLS, PHLDA2, PITHD1, PKM, POMZP3, PPM1G, PRDX1, PRELID1, PSMB3, PYURF, RAB4A, RAB5IF, RAN, RANBP1, RHEB, RHOA, RND3, RNPEP, S100A10, S100A2, S100A7, SBSN, SCCPDH, SDF2L1, SERP1, SERPINB2, SLC25A39, SLPI, SMARCB1, SNF8, SNRPD1, SNX3, SRSF2, SYNGR2, TACSTD2, TAGLN2, TFG, TMEM160, TNFRSF18, TNFSF10, TOMM5, TPI1, TPM4, TPPP3, TRAPPC5, TSPAN3, TUBA1B, TUBA1C, TUBA4A, TUBB, TUBB2A, TUBB4B, TXN, TXNIP, TYMP, UBE2B, UQCC2, UQCRFS1, XAF1, XBP1, YBX1, ZFP36L2

Column: 12943_2021_1419_MOESM8_ESM.xlsx-C9_FB1-Unnamed_0; 12943_2021_1419_MOESM8_ESM.xlsx-C9_FB1-Gene
Caption: DEGs to be present in monoclonal γδ T cell clusters (Fig. 5 F, Table S6-S**7**)  Additional file 8: Table S7
Genes (273): ACADVL, ACAP2, ACTA2, ACTB, ACTG1, ACTN1, ADH1B, ADIRF, AGPAT2, ANGPTL2, ANXA11, ANXA5, APCDD1, APLNR, APOD, APOE, APP, ARF5, ASAH1, ATP6V0C, B2M, BAX, BGN, BIRC3, BMP1, BST2, C1QBP, C1QTNF5, C1QTNF6, CALD1, CALR, CAVIN3, CCDC102B, CCDC80, CCDC85B, CCL2, CCL21, CCL5, CD24, CD59, CD74, CD9, CDC42EP1, CFL1, CHCHD10, CLU, COL14A1, COL1A1, COL1A2, COL3A1, COL4A1, COL4A2, COL5A1, COL5A2, COL5A3, COL6A3, COMP, COX4I2, COX5A, CPXM1, CRIP1, CST3, CTHRC1, CTSS, CX3CL1, CXCL10, CXCL11, CXCL12, CXCL14, CXCL9, CYC1, CYP7B1, DCN, DUSP1, EFEMP2, EHD2, EIF5A, EMD, ENO1, EPS8, EPSTI1, ERRFI1, FAAP20, FDCSP, FILIP1L, FLNA, FNTA, FRZB, FTH1, FTL, GADD45GIP1, GAS1, GBP1, GBP2, GBP4, GBP5, GJA1, GLUL, GPNMB, GPX3, GUCY1B1, GUK1, GZMA, HEBP1, HES1, HEXB, HLA-A, HLA-B, HLA-C, HLA-DMA, HLA-DPA1, HLA-DPB1, HLA-DRA, HLA-DRB1, HLA-E, HLA-F, HMGN1, HNRNPAB, HSP90B1, IFI27, IFI44L, IFI6, IFITM1, IFITM2, IGFBP5, IGFBP7, IL18BP, IL6ST, ISCU, ISYNA1, ITGAV, ITM2B, JAG1, JTB, JUNB, KCNE4, KDELR2, KDELR3, LAMA4, LAP3, LAPTM4A, LGALS1, LHFPL6, LMNA, LOXL2, LTBP1, LUM, LY6E, MAP1LC3B, MARCKS, MCAM, MDK, MFAP4, MFGE8, MMP11, MMP14, MPST, MRPL41, MRPS26, MRPS34, MT1E, MT1M, MT1X, MT2A, MYDGF, MYL12A, MYL6, MYL9, MZT2A, NAV1, NCBP2AS2, NDFIP1, NGFR, NMB, NOTCH3, NR2F2, OLFML2B, OSTC, P4HB, PDGFRA, PDIA3, PDLIM3, PDLIM7, PEA15, PFKL, PFN1, PGLS, PHLDB1, PI16, PLA2G2A, PLAAT4, PLPP1, PLPP3, PNRC1, PPIB, PPM1G, PRDX4, PRSS23, PSMB9, PSME2, PTGDS, PTN, RAB32, RAB4A, RAMP3, RANBP1, RBM17, RBPMS, RCN1, RCN3, RNF130, RRBP1, SCARA5, SDC2, SELENOP, SEMA5A, SERPING1, SERPINH1, SFRP2, SFRP4, SGCE, SLC25A39, SLC25A5, SLC25A6, SMARCB1, SMOC2, SOD3, SOX4, SPARC, SPON2, SPRY1, STAT1, STK17A, TAGLN, TFG, TFPI, TGFB1I1, THBS1, THY1, TIMP1, TIMP3, TLN1, TMEM119, TMEM147, TMEM160, TNC, TNFSF10, TNFSF13B, TPM1, TPM2, TPM4, TRAPPC5, TSC22D3, TSPAN3, TUBA1A, TUBA1B, TUBB, TUSC3, UACA, UBA2, UBD, UBE2B, UBE2D1, UQCRFS1, UROS, VAMP5, VAT1, VCL, WARS1, YBX1, ZEB2, ZFAND5, ZFP36L2

Column: 12943_2021_1419_MOESM8_ESM.xlsx-C10_TC6-Unnamed_0; 12943_2021_1419_MOESM8_ESM.xlsx-C10_TC6-Gene
Caption: DEGs to be present in monoclonal γδ T cell clusters (Fig. 5 F, Table S6-S**7**)  Additional file 8: Table S7
Genes (209): ACAA2, ACOT7, ACTR3B, ADA, ADRM1, ADTRP, ANP32B, AP2A1, APBB1IP, APOBEC3G, AREG, ARF5, ARHGAP15, ARL6IP5, ARPC1B, ARPC5L, ASAH1, ATP1B3, ATP5F1B, ATP5F1D, ATP5MF, ATP6V1F, BAX, BID, BIRC3, BST2, BTG1, C1QBP, C1orf162, CACNA2D4, CALM1, CALR, CAPG, CCDC85B, CCL3, CCL4, CCL4L2, CCR6, CCT3, CD2, CD7, CD74, CD82, CD8A, CD9, CLIC1, CLU, COMTD1, COX5A, CRIP1, CRTAM, CSF1, CST7, CSTB, CTSA, CTSH, CTSW, CXCR4, CYRIB, DBN1, DDX21, DRAP1, DUSP2, EEF2, EIF4A3, EIF5A, ENO1, ESYT2, FIS1, FLT3LG, FOS, FTH1, FYB1, GADD45GIP1, GNG2, GPI, GPR183, GSTK1, GTF3A, GUK1, GUSB, GZMA, GZMB, GZMH, GZMK, GZMM, HCST, HLA-DRB1, HMGN1, HSD3B7, IDH2, IFITM2, IL7R, ITGAD, ITM2B, ITM2C, KLRB1, KLRC1, KLRD1, KRT81, KRT86, LAT2, LOXL1, LPCAT4, LSM7, LTBP1, MACROH2A1, MAP1LC3B, MATK, MBP, MCRIP2, MCUB, MDH2, MICOS10, MIF, MOSPD3, MPG, MRPL16, MRPL41, MRPL54, MRPS34, MRPS6, MZT2A, NAA10, NBAS, NCOR1, NDFIP2, NDUFB2, NDUFS6, NELFCD, NICOL1, NINJ1, NKG7, NT5C, NUCB2, PCBD1, PDE4D, PDIA3, PDK3, PFN1, PGLS, PHLDA2, PLAAT4, PNP, POLR1H, PPA1, PPP1R2, PREX1, PSMA3, PSMB10, PSME1, PSME2, PTPN7, PYCARD, PYURF, RAN, RANBP1, REEP5, RESF1, RGS2, RHEB, RHOC, S100A11, S100A4, S100A6, SAMD3, SAMSN1, SDCBP, SDF2L1, SEM1, SERPINB9, SLAMF1, SLC25A39, SNRPA1, SNX3, SPNS1, SRGN, SRI, SRRT, SSBP1, STARD3NL, STAT1, TCF7, TCN1, TESC, TGIF1, TIMM13, TMEM160, TMIGD2, TMPRSS3, TMSB10, TNFAIP3, TPM4, TPT1, TRAPPC5, TRAT1, TSC22D3, TSPO, TUBB, TXNIP, TYROBP, UBE2J1, UQCRFS1, VAMP8, VIM, XCL1, XCL2, YBX1, ZFAND5

Column: 12943_2021_1419_MOESM8_ESM.xlsx-C11_MPh2-Unnamed_0; 12943_2021_1419_MOESM8_ESM.xlsx-C11_MPh2-Gene
Caption: DEGs to be present in monoclonal γδ T cell clusters (Fig. 5 F, Table S6-S**7**)  Additional file 8: Table S7
Genes (129): ABCA1, ABCA6, ACTB, ANP32B, ANTXR1, AP2A2, ATF3, B2M, C1QB, CALHM6, CAPG, CCDC85B, CCL13, CCL18, CD14, CD1B, CD1C, CD1E, CD40, CD52, CD59, CD99, CFD, CLEC4E, CLEC7A, COX5A, CPVL, CRIP1, CST3, CTSC, CTSS, CTSZ, CXCL10, CXCL11, CXCL9, DAB2, DECR1, DNASE1L3, F13A1, FABP5, FCGR1A, FGL2, FOLR2, FOSB, FTH1, FTL, FUCA1, GADD45GIP1, GBP1, GBP2, GBP4, GBP5, GRB2, GUK1, HAPLN3, HBEGF, HLA-A, HLA-B, HLA-C, HLA-DPA1, HLA-DPB1, HLA-DQA1, HLA-DQB1, HLA-DRA, HMGN1, IFI27, IFITM1, IFITM3, IFNGR1, IGF1, IRF1, ITM2B, JUNB, KLF2, KRT2, LAP3, LGALS2, LGMN, LILRB5, LY6E, LYZ, MAP1LC3B, MCUR1, METRNL, MMP9, MNDA, MS4A4A, MS4A6A, MS4A7, MT2A, NPC2, PFN1, PGLS, PLAAT4, PLTP, PMP22, PRDX1, PSMB8, PSMB9, PSME2, PTPRC, QPCT, RBPJ, RNASE1, RNF130, SCN9A, SELENOP, SERPINA1, SERPING1, SLC40A1, SLCO2B1, SOD2, STAB1, STAT1, SYNE2, TAP1, TMEM160, TMSB10, TNFSF10, TNFSF13B, TPT1, TSPAN4, TTYH3, TXN, UBE2D1, UBE2L6, VAMP5, WARS1, YBX1

Column: 12943_2021_1419_MOESM8_ESM.xlsx-C12_FB2-Unnamed_0; 12943_2021_1419_MOESM8_ESM.xlsx-C12_FB2-Gene
Caption: DEGs to be present in monoclonal γδ T cell clusters (Fig. 5 F, Table S6-S**7**)  Additional file 8: Table S7
Genes (182): ACADVL, ACTB, ADA, ADIRF, AGPAT2, AKAP12, ANGPTL2, ANGPTL4, ANP32B, ANXA11, APOD, APOE, APP, APRT, ARF5, ATP1B3, BAG3, BASP1, BGN, BMP1, C1QBP, C1R, C1orf122, CAVIN3, CCDC85B, CCL19, CCL2, CD248, CD47, CD63, CERCAM, CFH, CLU, CNN3, COL15A1, COL1A1, COL1A2, COL3A1, COL4A1, COL4A2, COL4A4, COL5A1, COL5A2, COL5A3, COL6A1, COL6A2, COL6A3, COX5A, CPXM1, CSRNP1, CST3, CTHRC1, CTSC, CTSH, CXCL12, CYP7B1, DCN, DPT, EFEMP1, EFEMP2, EIF4A3, EIF5A, FAAP20, FBN1, FILIP1L, FKBP1A, FN1, FNTA, FRMD6, FSTL1, FTH1, GADD45GIP1, GAPDH, GCSH, GEM, GGT5, GPI, GRB2, GUK1, GZMA, HES1, HMG20B, HMGN1, HNRNPAB, HNRNPDL, HSP90B1, HSPA5, HSPB1, IGFBP3, IGFBP4, IGFBP7, IL15RA, IL33, IL6ST, ISCU, ITM2B, KDELR2, LAMA4, LAMB1, LMNA, LSM7, LTBR, MAP1LC3A, MAP1LC3B, MARCKS, MFAP4, MFGE8, MIF, MLEC, MRPL41, MRPS15, MRPS6, MTCH1, MXRA5, MYDGF, MYL9, NKG7, NME2, NT5C, OAT, OLFM2, P4HB, PARK7, PCOLCE, PDIA3, PDIA6, PDLIM1, PDLIM3, PEA15, PFN1, PGLS, PLA2G2A, PLAC9, PLPP1, PLPP3, PPIB, PPM1G, PPP1CC, PRADC1, PRSS23, PYURF, RANBP1, RARRES2, RBP5, RCN1, S100A11, SEPTIN8, SERPINH1, SFRP2, SFRP4, SHISA4, SLC25A39, SLC25A5, SMARCB1, SPARC, SPON2, SPTBN1, SRPX, SURF4, TAGLN, TAGLN2, THY1, TIMP1, TIMP3, TMEM160, TNC, TPI1, TPM2, TPM4, TPPP3, TRAPPC5, TSPAN3, TUBA1B, UBE2B, UBE2D1, UQCRFS1, UROS, WIPI1, XBP1, YBX1, ZFAND5, ZFP36L2

Column: 12943_2021_1419_MOESM8_ESM.xlsx-C13_SMC-Unnamed_0; 12943_2021_1419_MOESM8_ESM.xlsx-C13_SMC-Gene
Caption: DEGs to be present in monoclonal γδ T cell clusters (Fig. 5 F, Table S6-S**7**)  Additional file 8: Table S7
Genes (44): ACADVL, ACAP2, ACTA2, ANP32B, ARF5, BTG2, CCDC85B, CCN2, CHCHD10, COX5A, CST3, CXCL12, CYC1, DSTN, EIF5A, FAM162B, FTH1, GADD45GIP1, GUK1, GZMA, HMGN1, IFITM2, IFITM3, IGFBP7, ITM2B, LMNA, MAP1LC3B, MFAP4, MFGE8, MYH11, NKG7, PDIA3, PFN1, PPM1G, RANBP1, RASD1, RCN1, SMARCB1, STAT1, TMEM160, TRAPPC5, TUBA1B, UQCRFS1, YBX1

Column: 12943_2021_1419_MOESM8_ESM.xlsx-C14_KC2-Unnamed_0; 12943_2021_1419_MOESM8_ESM.xlsx-C14_KC2-Gene
Caption: DEGs to be present in monoclonal γδ T cell clusters (Fig. 5 F, Table S6-S**7**)  Additional file 8: Table S7
Genes (156): ACAP2, ACTB, ACTG1, ACTR3B, ADAM15, ADIPOR1, AGPAT2, AK3, ALDH2, ALDOA, ANP32B, ANXA11, APP, AREG, ARF5, ATF3, ATP1B3, ATP5MC1, B2M, BTG2, BTG3, C1QBP, CALM2, CALML5, CCDC85B, CD55, CD74, CFL1, CHCHD2, CKB, COMTD1, COX5A, CRIP1, CRIP2, CST3, CYC1, DAPL1, DCTN2, DRAP1, DUSP2, DUT, EI24, EIF4A3, EIF5A, EMD, ENO1, EPSTI1, ERRFI1, ETS2, FABP5, FOS, FOSL1, FTH1, GADD45GIP1, GRB2, GUK1, GZMA, GZMB, GZMK, H2AZ1, HBEGF, HERPUD1, HLA-B, HLA-E, HMGN1, HNRNPAB, HOPX, HSPA1A, HSPA5, HSPE1, IDH2, IFI27, IFI44L, IFI6, IFIT1, IFITM1, IFITM3, IFRD2, IMPA2, IMPDH2, ISG15, ITM2B, JUN, KCTD1, KRT17, KRT2, KRTDAP, LMNA, LRRFIP2, LY6E, MACROH2A1, MAP1LC3B, MBP, MIF, MPST, MRPL41, MRPS34, MT1X, MX1, MYDGF, MYL6, NFKBIZ, NHP2, NKG7, NPM1, NR1D1, NR4A1, NT5C, PDIA3, PDLIM4, PFN1, PGLS, PHB1, PHLDA2, PITHD1, PKP3, POMZP3, PPM1G, PRDX1, PTP4A1, RAB4A, RANBP1, S100A16, S100A7, SCCPDH, SERP1, SERPINB2, SERTAD1, SLC25A39, SLPI, SMARCB1, SNF8, SNX3, SRSF2, SRSF7, STAT1, SYNGR2, TACSTD2, TAGLN2, TMEM160, TNFSF10, TPM4, TRAPPC5, TUBA1B, TUBB, TUBB2A, TUBB4B, TYROBP, UBA2, UBE2B, UQCRFS1, WFDC2, YBX1, ZC3H12A, ZFAND5, ZFP36L2

Column: 12943_2021_1419_MOESM8_ESM.xlsx-C15_BC-Unnamed_0; 12943_2021_1419_MOESM8_ESM.xlsx-C15_BC-Gene
Caption: DEGs to be present in monoclonal γδ T cell clusters (Fig. 5 F, Table S6-S**7**)  Additional file 8: Table S7
Genes (83): ANXA1, AP2S1, APP, ATP5MG, B2M, CAPZB, CARD16, CCDC88A, CD1B, CD1E, CD37, CD3D, CD55, CD79A, CFLAR, CFP, CLEC10A, CLIC2, COX6A1, COX8A, CRIP1, CSF2RA, CSTB, CXCL9, DPYSL2, EEF1A1, EEF2, FSCN1, GABARAP, GABARAPL2, GNG5, GSN, GSTP1, HLA-DQB2, HMGN3, HSPA1A, ID2, IFITM1, IL32, IL7R, JUNB, LAMP3, LGALS1, LGALS2, LYPD3, LYZ, MAP1LC3B, MNDA, MS4A1, MT2A, MTHFD2, MYL6, NBAS, NET1, PFN1, PSME2, RASSF4, RHOC, RNASEK, S100A10, S100A11, S100A6, S100B, SAMHD1, SAT1, SEC61B, SELPLG, SERF2, SERPINB1, SPI1, SRGN, STAT1, TMSB10, TMSB4X, TNFSF10, TNFSF13B, TXN, TYROBP, UBD, UQCR10, VAMP8, VIM, ZFP36L2

Column: 12943_2021_1419_MOESM8_ESM.xlsx-C16_MPh3-Unnamed_0; 12943_2021_1419_MOESM8_ESM.xlsx-C16_MPh3-Gene
Caption: DEGs to be present in monoclonal γδ T cell clusters (Fig. 5 F, Table S6-S**7**)  Additional file 8: Table S7
Genes (65): ANXA11, ARF5, ATP6V0C, CCDC85B, CD1C, CD47, CD55, CD83, CDC42EP3, CDKN1A, COX5A, CSRNP1, CST3, CTSW, CXCL9, DUSP1, DUSP2, FAAP20, FCER1A, FTH1, GADD45GIP1, GSTP1, GUK1, GZMA, HLA-DPB1, HLA-DRB5, HMGB1, HMGN1, HMGN2, HSPA1A, HSPA1B, IRF1, ITM2B, JUNB, LAP3, LYZ, MAP1LC3B, MBP, MRPL41, MZT2A, NAAA, NKG7, NR4A1, NR4A2, NT5C, PDIA3, PFN1, PGLS, PLAUR, POMP, PPM1G, PSME2, PTMA, RAB31, RANBP1, SERP1, SLC2A3, SNX3, SYNGR2, TMEM160, TMSB4X, UQCR10, UQCRFS1, YBX1, ZFP36

Column: 12943_2021_1419_MOESM8_ESM.xlsx-C17_TC7-Unnamed_0; 12943_2021_1419_MOESM8_ESM.xlsx-C17_TC7-Gene
Caption: DEGs to be present in monoclonal γδ T cell clusters (Fig. 5 F, Table S6-S**7**)  Additional file 8: Table S7
Genes (438): ACADVL, ACAP2, ACTR3B, ADA, ADAM15, ADD3, ADRM1, ADTRP, ALG3, ALOX5AP, ANK2, ANP32B, ANTKMT, ANXA2, AP1S1, APP, AREG, ARF5, ARHGAP15, ARHGAP4, ARHGAP9, ARHGEF39, ARL2, ARL2BP, ARMCX6, ARPC1B, ARPC5L, ATF4, ATP1A1, ATP1B3, ATP5F1D, ATP5MF, ATP6V0C, ATP6V0E2, ATP6V1F, AUP1, BANF1, BAX, BAZ1B, BCAP31, BID, BIRC3, BST2, BUD23, BUD31, C12orf75, C1QBP, C1orf162, CACNA2D4, CACYBP, CALM1, CALU, CAPG, CCDC85B, CCDC88A, CCL5, CCND3, CCR6, CCT3, CCT5, CCT8, CD247, CD28, CD3E, CD47, CD5, CD52, CD63, CD74, CD9, CDC42EP3, CDIP1, CDKN1A, CEACAM21, CISD3, CLIC1, CNN2, COMT, COMTD1, COPS6, CORO1B, COX5A, CREM, CSF1, CST7, CSTB, CTHRC1, CTSC, CTSH, CTSW, CUL1, CXCR4, CYB561, CYBC1, CYC1, CYRIB, DBF4, DBN1, DDX54, DEK, DENND2D, DESI2, DNAJC2, DNMT1, DRAP1, DTD1, DUSP2, DYNC2I1, EBP, EEF2, EFHD2, EGLN3, EIF4A3, EIF5A, EMD, ENO1, EPS8L2, ESYT2, EVI2B, EZH2, FAM50B, FIS1, FKBP11, FLT3LG, FNTA, FOS, FPGS, FUT7, FYN, GADD45GIP1, GLUD1, GLUL, GNB2, GNG2, GNL3, GPI, GPR183, GPX4, GRB2, GRSF1, GTF3A, GUK1, GUSB, GYG1, GZMA, GZMB, GZMH, GZMK, GZMM, H2AC13, HCST, HEXB, HMG20B, HMGA1, HMGB2, HMGN1, HMGN3, HNRNPAB, HSD3B7, HSP90AB1, HSPA6, HSPD1, HSPE1, ID2, IFITM2, IFRD2, IKZF3, IL26, IL32, IL7R, ING1, ISG15, ISOC2, ITGAD, ITGB1, ITM2A, ITM2B, ITM2C, JTB, JUNB, KDSR, KIR3DL2, KLRC1, KRT1, KRT81, KRT86, LAGE3, LAMTOR1, LAMTOR4, LAT, LAT2, LITAF, LMNA, LRRFIP1, LRRFIP2, LSM12, LSM2, LSM4, LSM7, LSM8, LTB, LTBP1, LY6E, MACROH2A1, MAP1LC3B, MAPK1, MATK, MBP, MCM7, MCRIP2, MCUB, MCUR1, MDH2, MEF2C, METTL26, MFHAS1, MICU2, MLEC, MOSPD3, MPG, MPST, MRPL16, MRPL20, MRPL24, MRPL3, MRPL41, MRPL54, MRPS2, MRPS26, MRPS34, MRPS6, MSC, MT2A, MTDH, MVP, MYC, MYCBP, MYDGF, MYL6, MZT2A, MZT2B, NAA10, NAAA, NAPRT, NBAS, NCBP2AS2, NCOR1, NDFIP1, NDFIP2, NDUFAB1, NDUFB2, NELFCD, NFATC3, NICOL1, NINJ1, NKG7, NME1, NNT, NPM1, NSUN2, NT5C, NUCB2, NUCLEOLIN, OASL, OAZ1, ORAI2, OSBPL5, PAG1, PAICS, PCBD1, PDAP1, PDIA3, PDK3, PFDN2, PFN1, PGLS, PGM2L1, PHB1, PHLDA2, PITHD1, PKP3, POLDIP2, POLR1H, POMZP3, POP7, PPA1, PPFIBP1, PPM1G, PPP2R2B, PRADC1, PRDX1, PRDX4, PRELID1, PSIP1, PSMA6, PSMB1, PTP4A1, PTPN7, PYCARD, R3HCC1, RAB10, RAB27B, RAB2A, RAB5IF, RABAC1, RAC2, RALGAPA1, RANBP1, RASSF1, RBM17, RBPJ, REEP4, REPIN1, RFC2, RGS14, RGS16, RHEB, RHOC, RNF10, RNF126, RNF167, RNF7, RNH1, RTRAF, RUNX3, SAC3D1, SAMD3, SAMSN1, SASH3, SBDS, SCCPDH, SDCBP, SDF2L1, SEM1, SERF2, SERP1, SERPINB9, SF3A2, SFN, SFT2D1, SH2D2A, SIGLEC7, SIGMAR1, SIT1, SLAMF1, SLC25A39, SLC27A2, SLC2A3, SLC38A5, SLC43A3, SLCO4A1, SLX9, SMAP2, SMARCA4, SMARCB1, SMKR1, SMYD2, SNRPA1, SNX3, SPNS1, SRD5A3, SRGN, SRP68, SRPK1, SRRM2, SRRT, SRSF4, SSBP1, SSBP4, STAP1, STARD3NL, STAT1, STOML2, STRN4, SURF4, SYNE2, SYNGR2, SYPL1, TAGLN2, TCF7, TCN1, TESC, TGIF1, THEM4, THEM6, THOP1, TIMM13, TKT, TMED10, TMEM109, TMEM147, TMEM160, TMEM273, TMEM91, TMIGD2, TMPRSS3, TMSB10, TMSB4X, TNFAIP3, TOR2A, TPI1, TPM4, TPT1, TRAF1, TRAP1, TRAPPC5, TRAT1, TRIM47, TRIP13, TRIP6, TSC22D3, TSC22D4, TSEN54, TSHZ2, TSPO, TXN, TYROBP, UBE2F, UBE2G1, UBE2I, UBE2J1, UCK2, UHRF1, UNC93B1, UQCRFS1, UROS, USP14, VAMP8, VIM, VPS26A, VPS37B, YBX1, ZC3H12A, ZDHHC24, ZFP36, ZNF706, ZPR1, ZYX

Column: 12943_2021_1419_MOESM8_ESM.xlsx-C18_TC8-Unnamed_0; 12943_2021_1419_MOESM8_ESM.xlsx-C18_TC8-Gene
Caption: DEGs to be present in monoclonal γδ T cell clusters (Fig. 5 F, Table S6-S**7**)  Additional file 8: Table S7
Genes (13): CCDC85B, CCL4L2, COX5A, DUSP2, FTH1, GADD45GIP1, GZMK, ITM2B, JUNB, MAP1LC3B, NKG7, PFN1, ZFP36L2

Column: 12943_2021_1419_MOESM8_ESM.xlsx-C19_FB3-Unnamed_0
Caption: DEGs to be present in monoclonal γδ T cell clusters (Fig. 5 F, Table S6-S**7**)  Additional file 8: Table S7
Genes (415): ABCA8, ABI3BP, ACADVL, ACKR4, ACTA2, ACTG1, ADAM12, ADAMTS2, ADH1B, ADIRF, ADM, AEBP1, AGPAT2, AKAP12, AKR1C2, ALDH1A3, ALDOA, ANGPTL1, ANGPTL4, ANGPTL5, ANP32B, ANXA11, AOX1, AP2M1, APOC1, APOD, APOE, ARF5, ARHGAP24, ARPC1B, ARPC2, ATP2B4, ATP6V0C, ATRAID, B2M, BAX, BHLHE40, BMP1, C1QBP, C1QTNF5, C1QTNF6, C1QTNF7, C1R, C1S, C1orf122, C3, CADM3, CALM3, CAPN2, CAV1, CAV2, CAVIN1, CAVIN3, CCDC102B, CCDC124, CCDC28B, CCDC80, CCDC85B, CCL2, CCN5, CD34, CD55, CD63, CD9, CD99, CDC42EP1, CDH11, CDKN1A, CERCAM, CES1, CFD, CFH, CFL1, CHPF, CHRDL1, CLEC3B, CLU, COL12A1, COL1A1, COL1A2, COL3A1, COL4A1, COL4A2, COL5A1, COL5A2, COL5A3, COL6A1, COL6A3, COMP, COX5A, CP, CPB1, CPVL, CPXM1, CPZ, CRABP2, CRIP2, CRYAB, CSRNP1, CST3, CTHRC1, CTSA, CTSC, CTSK, CTSS, CXCL14, CYBRD1, CYC1, CYCS, CYP7B1, DBNDD2, DCN, DEK, DKK2, DOK5, DPT, DPYSL3, DUSP1, DYNC2I2, DYNLT1, EHD2, EIF5A, ELANE, ELN, EMD, EML1, EMP1, ENO1, ENTPD1, EPDR1, EPS8, F10, F2R, F3, FAAP20, FAM180B, FAT1, FBLN1, FBLN2, FBLN5, FCGRT, FDCSP, FGL2, FILIP1L, FKBP11, FKBP1A, FLNA, FLNC, FN1, FNDC1, FOXP1, FSCN1, FTL, GADD45A, GADD45GIP1, GALNT15, GAPDH, GAS1, GASK1B, GEM, GFRA1, GGT5, GLUL, GPNMB, GPSM2, GPX3, GRN, GUCY1B1, GUK1, GZMA, H2AZ1, HEBP1, HES1, HEXA, HLA-A, HLA-C, HMG20B, HMGN1, HNRNPAB, HPGD, HSPB1, IFI6, IFIT1, IFITM1, IFRD2, IGFBP3, IGFBP4, IGFBP5, IGFBP7, IGSF10, ITGAV, ITGBL1, ITIH5, ITM2B, JTB, JUNB, KDELR2, LAMA4, LGALS1, LGR5, LMNA, LMO4, LOXL1, LOXL2, LRP1, LRRC59, LRRFIP1, LRRFIP2, LRRN4CL, LSP1, LTBP1, LTBR, LY6E, MACROH2A1, MAP1LC3A, MAP1LC3B, MARCKS, MASP1, MATN4, MDK, MEDAG, MEST, MFAP2, MFAP4, MFAP5, MGP, MGST1, MIF, MLEC, MLF2, MMP2, MMP23B, MRPL41, MSC, MT1M, MT1X, MTSS1, MX1, MXRA5, MYDGF, MYL9, NAA10, NAV1, NCOR1, NDUFS5, NFATC2, NME1, NME2, NME4, NNMT, NOTCH3, NPC2, NPM1, NREP, NRP1, NT5C, NTM, NUCLEOLIN, NUPR1, OLFM2, OLFML2B, OLFML3, OMD, OSTC, P3H4, P4HB, PAM, PDGFD, PDGFRL, PDIA3, PDLIM3, PDLIM4, PDLIM7, PDPN, PFDN2, PFN1, PGLS, PHLDA2, PHLDB1, PI16, PKM, PLA2G2A, PLAAT4, PLAU, PLIN3, PLPP3, PLSCR3, PLXDC1, PMP22, PODN, POLR2L, POMZP3, POSTN, PPDPF, PPM1G, PPP1CC, PPP4C, PRADC1, PRCP, PRELID1, PRELP, PRRX1, PRSS23, PSAP, PTGES, PTGFR, PTMA, PTMS, PTP4A1, PXDN, PYCR1, QPCT, RAB13, RAB32, RAN, RANBP1, RBM17, RBP5, RCN1, RCN3, RGS16, RHOC, RNASE4, RRAS, RRBP1, S100A11, S100A16, SCYL1, SDC2, SDCBP, SEC13, SELENOP, SEMA3C, SEMA3D, SEPTIN11, SEPTIN9, SERP1, SERPINE1, SERPINF1, SERPING1, SERPINH1, SFRP2, SFRP4, SGCA, SH3BGRL3, SH3GLB1, SLC12A8, SLC25A39, SLC29A1, SLPI, SMARCB1, SNAPC2, SNF8, SOD3, SPARC, SPATS2L, SPHK1, SPON2, SSR3, STEAP1, STEAP4, STMN1, STXBP6, SUB1, SULF1, SVEP1, TAGLN, TCF4, TFG, TGFB1, TGFBI, TGFBR3, THBS2, THY1, TIMP3, TMEM119, TMEM160, TMEM176B, TMEM263, TMEM37, TMEM59, TMSB4X, TNC, TNFAIP6, TNFRSF12A, TPI1, TPM1, TPM2, TPM3, TPM4, TPPP3, TRIM47, TSPAN4, TUBA1B, TUBA1C, TUBB, TUBB2A, TUBB3, TUBB4B, TUBB6, TUSC2, TXNL4A, UAP1, UBE2J1, UFC1, UQCRFS1, UROS, VIM, VTI1B, WDR1, XBP1, YBX1, ZBTB20, ZEB2, ZFP36L2

Column: 12943_2021_1419_MOESM8_ESM.xlsx-C19_FB3-Gene
Caption: DEGs to be present in monoclonal γδ T cell clusters (Fig. 5 F, Table S6-S**7**)  Additional file 8: Table S7
Genes (414): ABCA8, ABI3BP, ACADVL, ACKR4, ACTA2, ACTG1, ADAM12, ADAMTS2, ADH1B, ADIRF, ADM, AEBP1, AGPAT2, AKAP12, AKR1C2, ALDH1A3, ALDOA, ANGPTL1, ANGPTL4, ANGPTL5, ANP32B, ANXA11, AOX1, AP2M1, APOC1, APOD, APOE, ARF5, ARHGAP24, ARPC1B, ARPC2, ATP2B4, ATP6V0C, ATRAID, B2M, BAX, BHLHE40, BMP1, C1QBP, C1QTNF5, C1QTNF6, C1QTNF7, C1R, C1S, C1orf122, C3, CADM3, CALM3, CAPN2, CAV1, CAV2, CAVIN1, CAVIN3, CCDC102B, CCDC124, CCDC28B, CCDC80, CCDC85B, CCL2, CCN5, CD34, CD55, CD63, CD9, CD99, CDC42EP1, CDH11, CDKN1A, CERCAM, CES1, CFD, CFH, CFL1, CHPF, CHRDL1, CLEC3B, CLU, COL12A1, COL1A1, COL1A2, COL3A1, COL4A1, COL4A2, COL5A1, COL5A2, COL5A3, COL6A1, COL6A3, COMP, COX5A, CP, CPB1, CPVL, CPXM1, CPZ, CRABP2, CRIP2, CRYAB, CSRNP1, CST3, CTHRC1, CTSA, CTSC, CTSK, CTSS, CXCL14, CYBRD1, CYC1, CYCS, CYP7B1, DBNDD2, DCN, DEK, DKK2, DOK5, DPT, DPYSL3, DUSP1, DYNC2I2, DYNLT1, EHD2, EIF5A, ELANE, ELN, EMD, EML1, EMP1, ENO1, ENTPD1, EPDR1, EPS8, F10, F2R, F3, FAAP20, FAM180B, FAT1, FBLN1, FBLN2, FBLN5, FCGRT, FDCSP, FGL2, FILIP1L, FKBP11, FKBP1A, FLNA, FLNC, FN1, FNDC1, FOXP1, FSCN1, FTL, GADD45A, GADD45GIP1, GALNT15, GAPDH, GAS1, GASK1B, GEM, GFRA1, GGT5, GLUL, GPNMB, GPSM2, GPX3, GRN, GUCY1B1, GUK1, GZMA, H2AZ1, HEBP1, HES1, HEXA, HLA-A, HLA-C, HMG20B, HMGN1, HNRNPAB, HPGD, HSPB1, IFI6, IFIT1, IFITM1, IFRD2, IGFBP3, IGFBP4, IGFBP5, IGFBP7, IGSF10, ITGAV, ITGBL1, ITIH5, ITM2B, JTB, JUNB, KDELR2, LAMA4, LGALS1, LGR5, LMNA, LMO4, LOXL1, LOXL2, LRP1, LRRC59, LRRFIP1, LRRFIP2, LRRN4CL, LSP1, LTBP1, LTBR, LY6E, MACROH2A1, MAP1LC3A, MAP1LC3B, MARCKS, MASP1, MATN4, MDK, MEDAG, MEST, MFAP2, MFAP4, MFAP5, MGP, MGST1, MIF, MLEC, MLF2, MMP2, MMP23B, MRPL41, MSC, MT1M, MT1X, MTSS1, MX1, MXRA5, MYDGF, MYL9, NAA10, NAV1, NCOR1, NDUFS5, NFATC2, NME1, NME2, NME4, NNMT, NOTCH3, NPC2, NPM1, NREP, NRP1, NT5C, NTM, NUCLEOLIN, NUPR1, OLFM2, OLFML2B, OLFML3, OMD, OSTC, P3H4, P4HB, PAM, PDGFD, PDGFRL, PDIA3, PDLIM3, PDLIM4, PDLIM7, PDPN, PFDN2, PFN1, PGLS, PHLDA2, PHLDB1, PI16, PKM, PLA2G2A, PLAAT4, PLAU, PLIN3, PLPP3, PLSCR3, PLXDC1, PMP22, PODN, POLR2L, POMZP3, POSTN, PPDPF, PPM1G, PPP1CC, PPP4C, PRADC1, PRCP, PRELID1, PRELP, PRRX1, PRSS23, PSAP, PTGES, PTGFR, PTMA, PTMS, PTP4A1, PXDN, PYCR1, QPCT, RAB13, RAB32, RAN, RANBP1, RBM17, RBP5, RCN1, RCN3, RGS16, RHOC, RNASE4, RRAS, RRBP1, S100A11, S100A16, SCYL1, SDC2, SDCBP, SEC13, SELENOP, SEMA3C, SEMA3D, SEPTIN11, SERP1, SERPINE1, SERPINF1, SERPING1, SERPINH1, SFRP2, SFRP4, SGCA, SH3BGRL3, SH3GLB1, SLC12A8, SLC25A39, SLC29A1, SLPI, SMARCB1, SNAPC2, SNF8, SOD3, SPARC, SPATS2L, SPHK1, SPON2, SSR3, STEAP1, STEAP4, STMN1, STXBP6, SUB1, SULF1, SVEP1, TAGLN, TCF4, TFG, TGFB1, TGFBI, TGFBR3, THBS2, THY1, TIMP3, TMEM119, TMEM160, TMEM176B, TMEM263, TMEM37, TMEM59, TMSB4X, TNC, TNFAIP6, TNFRSF12A, TPI1, TPM1, TPM2, TPM3, TPM4, TPPP3, TRIM47, TSPAN4, TUBA1B, TUBA1C, TUBB, TUBB2A, TUBB3, TUBB4B, TUBB6, TUSC2, TXNL4A, UAP1, UBE2J1, UFC1, UQCRFS1, UROS, VIM, VTI1B, WDR1, XBP1, YBX1, ZBTB20, ZEB2, ZFP36L2

Column: 12943_2021_1419_MOESM8_ESM.xlsx-C20_KC3-Unnamed_0; 12943_2021_1419_MOESM8_ESM.xlsx-C20_KC3-Gene
Caption: DEGs to be present in monoclonal γδ T cell clusters (Fig. 5 F, Table S6-S**7**)  Additional file 8: Table S7
Genes (107): ACADVL, ACAP2, ACTB, ACTG1, ADAMTS1, ADIPOR1, ANP32B, ANXA2, ANXA3, APP, APPL1, ARF5, ATF3, ATP1B3, B2M, BTG2, BTG3, C1QBP, CALM1, CALR, CCT6A, CD47, CD55, CMSS1, COMTD1, COX5A, CRYAB, CST3, CYC1, EEF1B2, EIF4A3, EIF5A, EMD, FGFBP1, FOSL1, FTH1, GADD45GIP1, GAPDH, GSTP1, GUK1, GZMA, HLA-C, HMGN1, HNRNPA1, HNRNPDL, HSP90AB1, HSPB8, IFI27, IFI6, IFITM1, IFITM3, IGFBP3, IMPDH2, ITM2B, KCTD1, KLK5, KRT15, KRT16, KRT17, KRT6A, LMNA, MACROH2A1, MCM3, MCM7, MT1X, MT2A, MYL6, NABP2, NHP2, NME2, NPM1, PCNA, PDIA3, PDIA6, PFN1, PKM, PLTP, PPM1G, PSMG3, RAB4A, RAN, RANBP1, RCN1, SERPINB2, SFN, SLC25A39, SLC25A5, SNRPB, SRSF2, SRSF4, TACSTD2, TCP1, TMEM160, TPM4, TPPP3, TRAPPC5, TUBA1B, TUBA1C, TUBA4A, TUBB, TUBB2A, TUBB4B, UQCRFS1, VDAC2, YBX1, ZFAND5, ZFP36L2

Column: 12943_2021_1419_MOESM8_ESM.xlsx-C21_KC4-Unnamed_0; 12943_2021_1419_MOESM8_ESM.xlsx-C21_KC4-Gene
Caption: DEGs to be present in monoclonal γδ T cell clusters (Fig. 5 F, Table S6-S**7**)  Additional file 8: Table S7
Genes (102): ACADVL, ACTB, ACTG1, ADAM15, ALDH2, ANP32B, AREG, ARF5, ATF3, ATP5F1D, B2M, BAG1, BTG2, C1QBP, CALML5, CCDC85B, CD55, CKB, COX5A, CRIP1, CRIP2, CST3, DAPL1, DDIT4, DUSP2, EEF1B2, EIF4A3, EIF5A, ERRFI1, FOS, FOSL1, GADD45B, GADD45GIP1, GATA3, GPR15LG, GUK1, GZMA, H2AC25, HBEGF, HERPUD1, HLA-B, HMGN1, HNRNPAB, HSBP1L1, HSPA1A, HSPE1, ID3, IFI27, IFI44L, IFI6, IFIT1, IMPDH2, ISG15, ITM2B, JUN, KRT1, KRT17, KRT2, KRTDAP, LAGE3, LMNA, LRRFIP2, LY6E, MAP1LC3B, MPST, MT1X, MX1, NCOR1, NPM1, NR4A1, OVOL1, PDIA3, PDLIM4, PFN1, PGLS, PHLDA2, PIM1, POMZP3, RAB4A, RANBP1, S100A10, SDC1, SERP1, SERPINB2, SLC25A39, SMARCB1, SOX15, TACSTD2, TAGLN2, TFG, TMEM160, TRAPPC5, TUBA1A, TUBB2A, TUBB3, TYMP, UBE2B, UQCRFS1, WFDC2, YBX1, ZFAND5, ZFP36L2

Column: 12943_2021_1419_MOESM8_ESM.xlsx-C22_MPh4-Unnamed_0; 12943_2021_1419_MOESM8_ESM.xlsx-C22_MPh4-Gene
Caption: DEGs to be present in monoclonal γδ T cell clusters (Fig. 5 F, Table S6-S**7**)  Additional file 8: Table S7
Genes (36): ANXA2, B2M, CD68, COX5A, CST3, CXCL10, CXCL9, FTH1, GADD45GIP1, GBP1, GBP2, GBP5, GZMA, IL1B, ITM2B, LMNA, MAP1LC3B, MARCO, MMP9, MS4A6A, MT2A, NICOL1, NME2, PDIA3, PFN1, PLTP, PSTPIP2, RNASE1, RNF130, S100A10, S100A4, SELENOP, TMSB10, VIM, YBX1, ZFP36L2

Column: 12943_2021_1419_MOESM8_ESM.xlsx-C23_LEC-Unnamed_0; 12943_2021_1419_MOESM8_ESM.xlsx-C23_LEC-Gene
Caption: DEGs to be present in monoclonal γδ T cell clusters (Fig. 5 F, Table S6-S**7**)  Additional file 8: Table S7
Genes (6): CST3, FTH1, IGFBP7, ITM2B, PFN1, TFF3

Column: 12943_2021_1419_MOESM8_ESM.xlsx-C25_other-Unnamed_0; 12943_2021_1419_MOESM8_ESM.xlsx-C25_other-Gene
Caption: DEGs to be present in monoclonal γδ T cell clusters (Fig. 5 F, Table S6-S**7**)  Additional file 8: Table S7
Genes (7): FOLR2, FTH1, ITM2B, PDIA3, PFN1, TMSB10, UBE2D1
